Paper: PMC11631769 (part 4 of 7)
Gene lists read by software from the paper's tables and supplementary files (Rummagene). Names were converted to human gene symbols, whatever the organism studied; row order is not kept.

Column: 41588_2024_1999_MOESM4_ESM.xlsx-Suppl_Table_6-D1922-Unnamed_4; 41588_2024_1999_MOESM4_ESM.xlsx-Suppl_Table_6-D1922-Unnamed_5
Genes (425): SLC6A18 TRAPPC14 IARS2 HSPA6 PGBD5 PRRT3 ETV4 SLITRK5 DSC3 ZNF300 SLC5A6 NMNAT1 NPTX1 MAST1 ENTPD8 ZNF502 GRHL2 MTERF4 MAP3K12 RETNLB MTNR1A WDR91 QNG1 TP53 EIF2AK4 IFT27 REEP5 SDS RMND5B MINDY2 GOSR1 VPS72 PLS3 MSANTD3 ZNF440 ACSL3 ERICH6 ZNF655 CATSPERE CMPK1 SIRT3 ZNF776 PEX39 YAE1 POMC XYLT2 MCOLN1 INAFM1 NWD2 SFT2D1 GGT5 AFP ENO2 CSDE1 ZNF560 ARHGAP1 UBE2F TAPT1 FBXO2 LAMB1 C19orf67 SETD5 SLC10A3 CNOT2 INO80 CAP1 INSIG2 SCT CFAP184 CAPG URB1 KIF3A RASD2 SMAD1 HARS1 CEACAM21 ZNF696 SUN2 CASP9 OFD1 AGPAT3 OR1J1 DRC11L SSBP4 H2BC26 GTF2A2 PSME2 MAK EXOC6B RASSF8 CST6 USP17L2 TMED7-TICAM2 SAMD15 NABP2 DENND10 CERS5 SPTBN1 ATP2A2 DDX46 FMR1 CERKL PLSCR4 ARHGAP32 DAZAP2 ZNF619 TMEM126B TXNDC12 PHOSPHO2 SPDYC HSD17B3 ACTL9 LIG3 SEMG2 TLR7 CR1 CNOT9 CLIP2 SPI1 IFT70A RHBDF1 ARL14EP PIK3CG IL40 CD74 HEMGN DBN1 BCKDHA MIGA1 NRG2 APPL2 C11orf52 MAMDC4 UBE2V1 TLCD1 METTL21A CRLS1 LEMD3 TMEM14B ATP12A TLX3 RPEL1 DAO TBCA SETD1B ORAI3 WDR1 FAM3A HLA-G POU6F1 SLC7A11 SRSF9 HAVCR2 CNDP2 ZNF329 ASPA MGAT4B TRAPPC11 ALX4 SCN1A TRIM23 RHEX DAB2 CIB2 TBC1D10B GLI1 ZNF608 PHGR1 GPR162 SOWAHC CD72 FERMT2 TBX10 CAVIN1 ALDH2 UFL1 CTSD B9D1 POU2AF1 TMBIM1 SMIM15 ARHGEF15 NENF RNF19B MFAP3L TAOK2 SH3BP5L CD300LD TMCC3 BARX1 DNAH2 YME1L1 TRIM37 FAF2 HELZ2 ZNF30 CR2 TAF4 SOSTDC1 NPDC1 RSL1D1 SELENOF TSNAX H6PD HSPB6 PSMB1 SIAH1 PTBP3 LENG1 CIT DIAPH1 HEXIM2 TMTC3 HERC5 POM121C RRP1B PTBP2 ZSWIM7 ASAP3 ZNF705G PLPP1 ANKLE2 CDON MTAP NFU1 GADD45A TOPBP1 ATMIN TMPRSS12 OGA ENTPD2 TXN2 PIGA PHOX2A IVD SEC63 ZNF597 PDIA6 BMP3 PPCS CXCL3 TMEM150A STOML2 ZBTB37 ELMOD2 FASTKD2 SESN3 C6orf47 ABCC6 OLFML1 KAT6B MC1R SERPINB6 NAALAD2 FECH KATNIP ENKUR HIGD2B PHF13 GBA2 NUDT12 RRP1 IL15 QARS1 CACNB3 SH3BP1 ZNF672 SPSB1 RUFY3 CDK5R2 ZNF276 CEP104 SLC16A5 CPSF7 LRRC39 ADAM11 LONRF2 ZNF461 RAD1 PTTG1 STRIP1 ZNF284 PITHD1 ZNF148 FBXO33 SPRTN RPS10 ZAR1L CEP57L1 HSPA1A PRR3 GBA1 SYT11 CEP44 GRK4 FGFR4 KRT19 SNX32 ZNF134 DYNLT5 METTL3 ZNF764 TATDN3 SPCS3 EDF1 BTNL9 ZMYM3 CFL1 DVL1 SLC25A31 PLXNC1 STX11 DEXI LSM6 ZFR DECR1 FAM50A TBC1D25 BECN1 DNAJC13 UBC ZNF280B IGSF23 HNRNPA0 H2BC21 COQ10B CMTM4 MYO1C YJU2 ABCA5 ALDH1B1 NPHP3 NCBP3 ACTN3 ICMT NME1 SAMSN1 EIF4G2 ZNF777 CWC25 HELB NMB ARHGAP5 LGALS3 FBXO9 SFSWAP TMEM62 LZTR1 PKD2 CA2 TOB1 EPN1 IFT88 PSMD11 LTBP4 USP27X POPDC1 GSTO2 ARV1 XAF1 OSBPL3 PON2 MFAP3 XRN1 PDE6D ELF4 GTF3C3 AMN1 SMAGP ETV1 CLEC2L CFDP1 DOCK8 HMHB1 ORC5 SLC11A1 TGOLN2 HSF2BP TNFAIP1 PF4V1 DEFB114 HIP1 TMEM91 GNAQ TAF13 PRXL2B CEP126 NRARP CTC1 SLC22A24 CLDN11 OR6C6 RNF216 NAXE OGDHL TP53INP2 E2F2 TBX3 SLCO4C1 SLC39A4 CASKIN2 NFE2L3 CAVIN2 BCAN RAB13 DNAJC16 LPCAT4 DNAL4 NUBP1 CUEDC2 CCK NBN SLC10A5 SCAF8 PARL SINHCAF KPNA2 ZNF572 PDXK SUPV3L1 CLEC1A BDP1 RO60 LAMTOR2 WNT1

Column: 41588_2024_1999_MOESM4_ESM.xlsx-Suppl_Table_6-D1922-Unnamed_6
Genes (425): ZNF777 POU2AF1 ATP2A2 SH3BP5L DVL1 ZNF705G CERS5 TRIM37 INO80 STX11 HSPA6 DAO GSTO2 CD300LD SMAD1 ZNF560 UBE2F SFT2D1 CLDN11 PHGR1 SLC5A6 SYT11 GPR162 WDR1 FGFR4 APPL2 ARV1 IL40 BCKDHA RPEL1 TAF4 SCAF8 OFD1 CDON EDF1 CXCL3 DNAL4 ACTN3 LGALS3 PF4V1 TSNAX INAFM1 MFAP3 CFAP184 TMEM14B GTF3C3 ASAP3 ABCA5 SRSF9 NFE2L3 CD72 HEXIM2 NABP2 DNAJC16 HEMGN CSDE1 XRN1 ZNF776 FBXO2 MINDY2 CMTM4 PTBP2 RASSF8 ARL14EP PRRT3 AFP ZMYM3 ZNF280B FMR1 DBN1 ZNF276 CAVIN2 TP53 PEX39 PDIA6 FERMT2 CERKL TAPT1 BCAN HARS1 GGT5 CAP1 C11orf52 ERICH6 ELF4 MAST1 CLEC1A SETD5 RSL1D1 ARHGAP1 TAF13 FBXO9 OR6C6 ALDH1B1 TMPRSS12 CEP57L1 PLPP1 TRIM23 ZNF764 ZNF502 SPRTN SERPINB6 DIAPH1 SIAH1 EIF2AK4 CR1 PTBP3 ORAI3 EXOC6B TXNDC12 ENTPD8 CIT ZFR HMHB1 ALX4 ATMIN OGDHL ANKLE2 BARX1 PLS3 ZNF461 RNF216 FBXO33 CEP44 NWD2 SLC16A5 SDS UBC ENKUR SUPV3L1 IFT70A PHOX2A YAE1 CA2 GRHL2 FECH NRARP XAF1 SH3BP1 ZNF597 TMTC3 RUFY3 MFAP3L HELZ2 ENTPD2 ICMT PSME2 MAK TBCA ATP12A SETD1B ARHGAP5 MCOLN1 TMBIM1 CR2 DENND10 LTBP4 CACNB3 ZNF148 SESN3 SNX32 LONRF2 URB1 PRXL2B YJU2 STRIP1 OGA CLIP2 HSF2BP DEFB114 KPNA2 NBN IFT88 PTTG1 HSPA1A TRAPPC11 SLITRK5 DYNLT5 MGAT4B SLC7A11 POU6F1 CNDP2 HIP1 SLC25A31 SLC39A4 EPN1 HNRNPA0 MTAP IVD BECN1 NME1 ZBTB37 DNAJC13 HAVCR2 USP17L2 ELMOD2 NUDT12 CUEDC2 MAMDC4 DDX46 ENO2 COQ10B RMND5B ZNF572 SPI1 ZSWIM7 ZNF284 KATNIP CRLS1 HSPB6 SEMG2 TMCC3 USP27X LAMTOR2 CLEC2L TMED7-TICAM2 TMEM150A RRP1 LPCAT4 SPSB1 ARHGEF15 TP53INP2 CEP126 GRK4 TLX3 ZNF696 ORC5 TNFAIP1 RPS10 RAB13 LIG3 PDE6D CDK5R2 ZAR1L OR1J1 DRC11L CNOT9 UBE2V1 STOML2 PLXNC1 SMAGP PIGA PON2 AMN1 RAD1 GOSR1 CEACAM21 SUN2 LRRC39 CPSF7 CIB2 PSMB1 PDXK SCN1A POMC SAMSN1 POPDC1 SLC22A24 RETNLB GBA1 TATDN3 UFL1 PSMD11 ZNF672 KRT19 SINHCAF ZNF619 CLN3 SLC10A3 OLFML1 RRP1B SMIM15 CASP9 LAMB1 DNAH2 TRAPPC14 CST6 TLCD1 CMPK1 NFU1 ZNF300 WDR91 CTC1 IGSF23 PHF13 PHOSPHO2 KIF3A IARS2 SAMD15 SIRT3 NMB CATSPERE NRG2 ASPA NAALAD2 FASTKD2 PKD2 GBA2 SCT LENG1 POM121C ADAM11 IFT27 H6PD YME1L1 RHBDF1 TGOLN2 GADD45A PLSCR4 BDP1 HSD17B3 SLC6A18 MC1R HIGD2B NCBP3 MSANTD3 ZNF134 CFL1 PGBD5 PRR3 NAXE VPS72 WNT1 TAOK2 TXN2 BMP3 SPCS3 SLC10A5 MTERF4 TLR7 ETV4 PPCS PITHD1 HELB TMEM62 CAVIN1 DOCK8 FAM3A E2F2 KAT6B CWC25 METTL21A HLA-G SPTBN1 DAB2 SEC63 GTF2A2 SOWAHC NPHP3 TOB1 DEXI GLI1 HERC5 OSBPL3 SLCO4C1 GNAQ DAZAP2 ACTL9 TOPBP1 C6orf47 MIGA1 B9D1 BTNL9 LSM6 RO60 H2BC21 CCK FAF2 ZNF440 FAM50A SOSTDC1 SLC11A1 SFSWAP METTL3 ZNF608 EIF4G2 TBC1D25 XYLT2 TBX3 H2BC26 ETV1 NOX5 MAP3K12 NUBP1 TBC1D10B CASKIN2 NMNAT1 ARHGAP32 NPDC1 DSC3 ACSL3 SPDYC CD74 CFDP1 ABCC6 CEP104 LZTR1 CNOT2 QNG1 TMEM126B C19orf67 CTSD ZNF329 DECR1 MTNR1A NPTX1 RASD2 INSIG2 RNF19B AGPAT3 ZNF30 TMEM91 SSBP4 PIK3CG PARL TBX10 ALDH2 REEP5 MYO1C ZNF655 CAPG IL15 RHEX NENF LEMD3

Column: 41588_2024_1999_MOESM4_ESM.xlsx-Suppl_Table_6-P9D-Unnamed_4; 41588_2024_1999_MOESM4_ESM.xlsx-Suppl_Table_6-P9D-Unnamed_5; 41588_2024_1999_MOESM4_ESM.xlsx-Suppl_Table_6-P9D-Unnamed_6
Genes (183): MFAP3 LHX2 ANKRD39 ZFP36L2 ERCC6 DBX2 RPS19 TBK1 ITFG2 NT5M AATF VPS53 SKOR2 ELP1 NF1 RPRD1B MIXL1 TMEM163 RPRD1A BORCS5 ZNF721 FGFRL1 TULP1 MRPL52 RNF4 S1PR3 MREG AIFM1 TMEM185B HAUS6 SPTAN1 MATN3 COX10 SLC25A33 SSH2 KLHL36 KIF1C ELP5 RFX8 TMEM141 PIPOX PIK3R4 TMEM38A AGBL2 CISD3 PPP1R27 PEX5L ASB9 HASPIN CCDC50 TMEM258 TNFSF12-TNFSF13 CBX2 BCAP29 SCAMP2 CDK12 C5orf47 SMG6 MRRF SPECC1 RASSF8 MYO1D WDR44 TAPT1 EPN2 F10 KAT8 DENND5A PSAP DERA OCIAD2 RPH3AL RHOXF1 TSPAN9 SLC10A3 ARRB2 DERL2 TSSC4 ULK2 ERC1 ATAD1 NR6A1 VIM SYNGR2 RIC3 PEMT TSLIG3A RHOU PAK1 FUOM PCCA BCL10 C12orf57 PA2G4 S100A12 PLXDC1 TVP23C-CDRT4 PRKAB2 INTS6L DNAH2 NINJ2 NLRP1 SP3 METTL25B PRB3 LYN ATPAF2 MIS12 NTN1 MYO15A F2RL1 CCL23 BSPRY HNF1B SRCIN1 ETV6 LAMTOR2 ZNF281 KCNJ3 CHD3 SGSM2 SPNS3 CTNNB1 RAP1GAP2 SOCS7 ABR ALAD ARHGAP44 RAI1 GNPDA1 TAOK1 MYH10 RERG SEBOX ZBTB4 IKZF3 RAB11FIP4 PNMT PPM1N CAMKK1 PHF23 PANK2 ZNF581 KDM1A POLDIP3 NUP85 RPL23 NUDT9 KIF12 SOX18 GSTA5 TEFM RNASEK UBE2O TUT7 DLL3 MRM1 TBC1D10B NHSL1 C1QTNF2 KSR1 APOLD1 PIK3R5 AEBP2 BIRC3 PPP1R14B RPP14 EEF1AKMT2 ARHGAP23 MMP28 INIP FAM110A MINK1 TOM1L2 ALDOA USP43 DNASE1 TRAP1 CETN1 PLEKHA5 ZNF207 AP2A1 RTN4RL1

Column: 41588_2024_1999_MOESM4_ESM.xlsx-Suppl_Table_6-HIAML47-Unnamed_4; 41588_2024_1999_MOESM4_ESM.xlsx-Suppl_Table_6-HIAML47-Unnamed_5
Genes (235): C5orf58 SDHA DDX52 MICA FBXO17 STK17B RLIM NACC1 RAB39A MFAP3 CALU LETM2 MST1R DUSP4 SLC38A11 HLA-DMA FAM187B DLGAP5 ARHGEF37 ATP12A PIR HP1BP3 ZNF404 ACAP1 SIGLEC7 STX17 FLVCR1 ESYT2 ZFP91 METTL2A SERAC1 THRSP REXO5 PNCK PLAC8L1 ARID5B DCTN2 CDC42EP3 CENPS-CORT TRAPPC12 MCRIP2 DEF6 QRFPR RNF123 PIP4K2B FNBP1 LRP12 LHFPL5 SYNC LRRC8D MYCBPAP C1D RSPH9 SERBP1 ATP6V1C1 ACTB BCKDHA RECQL4 FLAD1 INTS9 THAP3 SSBP2 TMEM169 CEP85L ENOPH1 TRIM8 LAX1 ABCG4 TPR SPDEF TUBB1 ZSCAN30 MPRIP CHRNB1 GMFG TDRD3 SOS1 CCDC167 NAE1 RSPH6A APOBEC2 C3orf52 SRGN PPP1R16B FAM228A THEM4 POFUT1 IGFBP4 GVQW3 RPL36AL MKRN2OS SMARCA1 MOV10L1 PCDHA8 DHRS9 VSTM2A DDX39B MIF MRPS9 KIF26A PMAIP1 SAP25 MTF1 DIO3 USP53 ODF1 RNF130 TAF1D RYBP ADIPOR1 CHRNB2 CDC37 ZSCAN12 CCDC13 MECOM TRPM7 ABHD16A TM4SF18 OSBPL1A WBP1 EFCAB3 VPS9D1 ATP5F1C ZNF248 MSMP TUSC1 TNIK TSGA10 ZNF354A LY6G6C TRPC3 TRAF6 E2F3 RBL1 ICAM2 RYK NFYC ATP6V0E1 DNASE1 NMT1 ARHGAP30 ESR2 MACC1 ZNF395 GOLGA7 BTC POR STAU2 KRABD3 ZNF516 RIPK2 CLSPN SEPTIN11 SLC24A1 SPOPL PIP4K2C PLA2G4A ZFAND6 AKIRIN2 SLC39A5 CDKL3 PCDHA9 GJA8 SH2D7 TRAP1 GSTO2 ZNF558 CCDC86 C19orf84 FKBP5 HPRT1 MAST3 PLCB1 CFAP410 KIFC1 SAMD8 MEIS1 TRARG1 DHX35 NLRC4 TNRC18 PPT2 KPNA6 KAT5 CSRP2 MAP2 RPF2 DDX24 AHCTF1 PIP4K2A ERCC1 ZNF460 TMEM125 CRYZL1 PACSIN1 NUP153 PTH2 ABHD18 KIAA0753 PIGO PGM2L1 UBTF TXNDC8 RINT1 MAP1S MAML3 ADH6 TPD52L1 HNRNPK EI24 WDR44 ACVR2A FNIP2 PCDHA11 RASGEF1B IFI16 MYL5 FMNL3 AIP FBXO32 HNF4G MFSD1 KANK1 RASD1 TTC19 HLA-DQB1 IFIH1 MTMR12 PPP1R9A C8orf33 C2 ATF6B RBM27 MAP3K4 PZP

Column: 41588_2024_1999_MOESM4_ESM.xlsx-Suppl_Table_6-HIAML47-Unnamed_6
Genes (232): DLGAP5 PNCK ICAM2 QRFPR MIF E2F3 ARHGAP30 MAP3K4 NMT1 TRIM8 CEP85L ESYT2 MAML3 MFSD1 ZNF516 C19orf84 ERCC1 IGFBP4 MST1R RINT1 FKBP5 DDX39B PTH2 MAP1S PCDHA11 ZNF395 PPT2 ACVR2A CHRNB2 PIR C5orf58 TRPM7 C2 AHCTF1 LHFPL5 SAP25 GSTO2 TNIK MTMR12 IFI16 TPR KIFC1 NACC1 FNIP2 CDC37 ZNF404 DEF6 KAT5 SRGN VSTM2A NAE1 HNRNPK SPDEF PGM2L1 C8orf33 SLC38A11 GMFG FNBP1 TDRD3 C3orf52 EI24 DHX35 CRYZL1 ABHD16A KPNA6 IFIH1 STX17 BCKDHA KRABD3 MSMP ESR2 ADH6 ENOPH1 WBP1 TRAF6 USP53 DCTN2 ATF6B HLA-DQB1 MICA ADIPOR1 ZFP91 MCRIP2 SLC24A1 POR HLA-DMA FAM187B DNASE1 AIP RBL1 DHRS9 C1D TM4SF18 TSGA10 ABCG4 FMNL3 GOLGA7 CCDC86 PACSIN1 RLIM PCDHA8 SERBP1 MEIS1 DIO3 BTC APOBEC2 SLC39A5 ARHGEF37 CDC42EP3 MTF1 NLRC4 MPRIP CENPS-CORT RNF130 LAX1 ZNF354A LRRC8D POFUT1 MYL5 PZP PIP4K2A TUSC1 ODF1 SSBP2 TPD52L1 MRPS9 MYCBPAP DDX52 TXNDC8 SIGLEC7 ZSCAN12 INTS9 MACC1 CCDC167 PCDHA9 FBXO32 RPF2 SMARCA1 SERAC1 TUBB1 WDR44 FLAD1 CLSPN STAU2 METTL2A CHRNB1 ABHD18 LY6G6C FLVCR1 TAF1D SDHA TNRC18 TRAP1 RYK MAST3 RASGEF1B TRPC3 NFYC EFCAB3 PPP1R16B PIP4K2C PLA2G4A SAMD8 CDKL3 SH2D7 SOS1 AKIRIN2 RECQL4 STK17B RBM27 KIF26A ZSCAN30 RASD1 KIAA0753 KANK1 VPS9D1 FAM228A OSBPL1A MKRN2OS PMAIP1 RIPK2 LRP12 THAP3 TRARG1 CALU CCDC13 UBTF NUP153 ZNF460 ZNF248 CFAP410 DUSP4 MOV10L1 TMEM125 PIP4K2B PLCB1 ACTB ARID5B RNF123 MFAP3 TRAPPC12 ATP12A MECOM SYNC CSRP2 ATP6V0E1 ATP6V1C1 ZFAND6 SPOPL PIGO RYBP HPRT1 TMEM169 THEM4 ATP5F1C MAP2 RAB39A RPL36AL GJA8 PPP1R9A PLAC8L1 THRSP TTC19 DDX24 RSPH6A LETM2 RSPH9 ACAP1 FBXO17 HP1BP3 ZNF558 HNF4G

Column: 41588_2024_1999_MOESM4_ESM.xlsx-Suppl_Table_8-CK282-Unnamed_3
Genes (902): PDRG1 METTL17 SAP30L SMIM7 PROM1 SURF1 ASAH1 NDUFS8 LY6E FAIM ARHGAP4 DDIT3 RAP1GDS1 SLC33A2 PLAGL2 ALDH9A1 TSPAN7 MT-ATP8 MAGEF1 SKIC8 RPL10 AHSA1 BRF2 KRABD4 PRMT2 TCEA1 GMDS GATA2 HPGD SEM1 CMC2 SPTY2D1 TGIF2 FRAT2 SERPINB1 LY86 PCYT1A ATF4 CA8 ATP6V0B HDGFL3 ROMO1 HOOK1 RPS20 RMND1 SEL1L3 RNMT RALB PDGFA TUBA1A TAX1BP1 SNX20 TAF2 RTCB RIPK2 MAN1A1 CD9 TNFRSF4 STOM PEBP1 CDC6 DNAJB4 CHMP4A MRPL58 EIF4E2 VPS37A DPH3 TEC AIG1 TIAM1 PGLS ECHS1 KDM1B PPP1R16B NOP10 NDUFA6 TMSB4X PAPSS1 HHEX SLC16A3 CALD1 RBIS CDK6 AUTS2 EAF2 MDK MPIG6B ZDHHC9 TTC22 EFNB2 PDE9A TAF1D GBE1 TACC1 CHRM3 LYN DCPH1 SPOCK2 CPSF1 GALE RAB27A COA5 MXD4 CRYGD SDCBP APOE FHL2 CAMK1 UFD1 PSMA4 OLFM3 MTA1 DEPTOR THAP11 ANXA1 TRAPPC9 PARPBP KCTD9 FOXC1 EEF1B2 EEF1G UFSP2 VAV3 COMMD5 MAN1A2 SAMSN1 CD3D ETS1 KCNAB2 IL18 GEMIN7 SARNP COMTD1 ASAP1 TNFRSF18 MAP2K2 RRP36 TRIM47 SRGN TAF5 CPNE1 HLA-DRB1 SFT2D1 ZMYM5 CHMP1A WBP2 XIRP2 NDUFAF6 PRADC1 ETV6 TNFSF4 UQCRB MCPH1 GFUS SNRK SMCO4 LILRB2 ASRGL1 SLC5A3 IFI27L1 RMDN1 GGNBP2 SLC44A2 EGLN1 PRPF6 POLR3D VCPIP1 AR ANPEP H2BC5 IL17RE B3GALT6 DNAJB11 PRR5 ZC3H13 ILKAP TRIM8 POLB FUOM MAPKAPK2 FAAP20 GGPS1 RAB2A OCIAD2 MPZL2 CACNB4 IGFLR1 RALY JAML HNRNPC CD79A MT-ND4L GIMAP6 GMFG NUP50 THEM6 KALRN GYPC HDAC1 CHMP7 POLR2K UQCC2 ENY2 CST3 CD52 RWDD1 BANK1 HINT1 UCHL1 SRP9 ZNF521 GSS WARS1 OAZ1 TMEM70 IL16 PLPBP LDHA DCPS SMIM19 CIBAR1 OST4 TES IKZF5 ITM2B CLIC1 NDUFS7 ODC1 FXYD5 GTF3A TMEM175 PLK2 SQLE MRPL23 FCER1G PURA C8orf33 FBXO45 NFE2 BZW1 APOL4 GPI UBE2E2 PINK1 ERGIC3 NDUFS6 TPM4 MGME1 KATNA1 IGFBP7 UBE2E1 KLF2 CLDN10 ELOB SEC23IP APMAP BRF1 TGS1 ATP6V0D1 ABHD5 SEPTIN6 MAST1 SSBP3 ANXA2R ELF1 TRPS1 RAB1A MTURN CAPG LNPK C12orf75 CD74 NAPRT DGKA DNMT3B SPINK2 ST3GAL1 TALDO1 EGLN2 RRS1 COG2 GLI4 AP3S2 H3-3B DCAF13 CELF2 ABCD3 PREX2 PIP4K2A ACLY RB1CC1 TIMP1 DNASE1L1 CCT3 FDFT1 INTS8 FBXO3 FCMR SDHAF1 HSH2D IFI30 SMARCA2 SCARB2 TM2D2 CAMK2D TTC39B PPP1CC MAPRE1 ANKRD28 TPD52 MXRA7 CAVIN2 SARAF STRBP BEX1 SLC2A5 ZCCHC7 SNRNP25 ITCH SLC39A4 POC5 VDAC2 ARMC1 GCSAM SCPEP1 RACK1 XXYLT1 SRM MRPL16 UBE2W ADGRG1 ZDHHC5 VDAC3 ELAVL1 LACTB2 TNFAIP2 TESC SIRPA ZBED11 INPP5J STAU2 CEP250 UBXN1 C1QTNF4 CD22 PDLIM1 MRPL15 ADGRE5 ATP6V0E2 GTF2E2 LAT2 MAF1 PLD3 CDK2AP1 TMEM181 THY1 TMEM222 UFC1 GRHPR ATP5MG CD244 LST1 BST2 LILRA1 SLA IGF2BP2 MT-ND2 MARCHF8 FUCA2 MT-ND5 EMC7 POU2F2 ECHDC1 CPNE2 LONP2 CEP70 KLF9 ANXA2 RNASEH2B SHARPIN TUBA4A PIGU TOX YBX3 DNAJC9 MRPL13 ERICH1 COX6C HEBP2 WASHC3 PDE6G TERF1 CPVL SPTLC2 LRATD1 PHF20L1 MTFR1 PPP1CB NPDC1 PCM1 GAPDH RAB34 LSM7 PAG1 TCP1 EEF1D LSM4 TRIB2 ARFGEF1 RAB31 MAD2L1 CITED4 MPC1 WASHC5 TST PTDSS1 HLA-DMA LIMS1 CLEC11A C8orf82 CRABP1 PTGER2 NUDT16L1 ZBTB1 LEPROTL1 PCLAF PHACTR1 R3HCC1 KLF10 HGF RNF19A PEX2 CHCHD7 SYMPK POLE3 STAB1 LITAF DDIT4 MMP24OS WSB2 FNTA GPR108 ATP5MF ATP6V1C1 TTYH1 UBR5 COX4I1 CLEC7A CLEC12A PRDX5 MOK RUNX1 PTK2B GORASP2 CD44 SUB1 SLC50A1 FYB1 STX10 LCP1 MNMIP1 NUDT8 ZC3H7B CLDN15 HSF1 GOLGA8A NBN STK17B CCDC107 CSTB MYL6 PRSS57 TNFRSF1A CCND2 TFPI SLC52A2 ZBTB10 RAB13 RPN1 LSP1 SNRPG BORCS8 ZFTRAF1 RPS21 PSMG3 PDGFC COL6A2 EPSTI1 NPM2 MAP3K13 CCT5 NBL1 PRMT9 MAF RMC1 BAALC KCTD17 RFLNB CLEC2B TNFSF13B LAMTOR2 CDCA7L SLC35B1 HEMGN ANKRD13A KIF5B B3GNT5 NEIL1 SPPL3 SCAND1 TIMM10 EPPK1 DECR1 PPP2R2A PXK HOPX MVB12A REL POMP OSGIN2 PCMTD1 RPL7 YIPF4 ST6GAL1 ADGRB1 LPAR6 EDEM2 PSMD6 GNL3 C8orf76 SRP14 TMCO1 MEST GRINA SLC25A5 NTAQ1 PIM3 PTMS FKBP1A TMIGD2 EXOSC4 TC2N PTP4A2 LRATD2 CMTR1 ANAPC13 YTHDF3 EIF3E LTB GOLGA7 NDFIP1 ATP8B2 RHBDD2 MTERF3 PCBD1 BTG3 HSPA1A SLC25A37 FBXO32 RALA CREG1 ETFB TMEM65 PRKDC THAP1 WDR11 PHF20 ORMDL3 CRHBP ACTB CHRDL1 PTP4A3 CD7 OGFRL1 PSPH CD69 RNF139 TM9SF4 TRMT6 IL7R PLIN2 AZIN1 SRPRA TSC22D1 FKBP9 SYNGAP1 SLC25A20 GALNT2 SMIM3 GIMAP8 TMEM33 CYP7B1 EIF3H FAM91A1 TM9SF2 BLOC1S1 CAPZB DNAJC15 RASD1 FYTTD1 ITGB2 WASHC1 TRIB3 ARHGAP22 TMEM200A DBN1 MIF4GD TRAM1 PPP3CA PIK3R1 NUCB2 SUCLG2 UCP2 AAR2 SDF2L1 AGPAT5 SGK3 PRMT2IP PLEKHF2 TAFA2 RPS6 SMAD3 OXR1 CCDC167 FAM110A IFITM1 APIP ETS2 ALDH1A1 ATP5PF SMIM29 SNORC NSD3 ATL1 NDUFB9 PITHD1 UBE2D1 DPYSL2 WRN EVL SETBP1 ZHX1 DOCK5 JDP2 DYNLT5 ATF7 COX17 RAD21 CDC27 DSTN PSMB6 DMKN RBPMS GMPR UTP23 CHMP4B PSMD9 CLN8 VPS13B KMT2B NCOA7 TIMM8B KRTCAP2 LAMP1 CD99 CNOT7 AHCY TMEM273 IMPA1 ZFAND6 H1-10 PIAS2 ATF3 LAIR1 CD82 DPM3 PABPC1 BACE2 LDHB SASH3 CDCA7 MTPN UBE2E3 SOX4 HSPH1 ZNF654 TP53INP1 UMODL1 RCBTB2 ERG28 H2AC8 VIRMA COPS7B PDE10A EIPR1 PUF60 FHL1 PPFIA1 GCSAML EIF6 RPL30 CSF3R ORMDL2 COPS8 ASXL1 HLA-DRB5 AMD1 MRPS28 PFKP FTL FCGR2B UBE2V2 DERL1 SLC44A1 SEC61B ACE DEDD2 DEF8 MYO10 RHOU TUBB6 ERLIN1 CLTB CMTM6 ACTR3 CIRBP MSRA GNPTAB IMPDH2 NUDT5 MCM10 GLUL DIAPH2 MCM4 MROH1 ITPRIPL2 ASH2L COMMD7 MTSS1 PDE7A MT-ATP6 LMO4 VPS28 ZFAND1 LSM1 FAM171B FAM107B WFDC1 CD70 TLE4 HSPA1B SH3KBP1 RAB27B AK1 ANP32B GSR MT-ND3 NSMCE2 SPRYD7 FUT8 HOOK3 MSRB2 TNNI2 TM4SF1 DLK1 VIM C12orf57 CEBPA SPAG6 CHCHD2 RPL8 ATP6V1H TMEM71 RNF24 DYRK2 NFIA PSMB3 CHRAC1 ZEB2 RASSF2 SPIDR BOP1 ATP5MC3 BAG4 CYRIB AP2A2 UTRN GPAA1 NECTIN2 AIF1 MED30 CAMTA1 IL2RG TIGD5 UBE2F CORO1A MTDH ADAP1 TOB1 SH3BP1 DUSP15 CTSB CCDC25 EBAG9 PPP1R16A CHMP6 MRPS15 LYPLA1 RDH14 TTI2 UPF3A DST CD59 DNAJB1 DYNLRB1 EFR3A ZNF706 SETD3 SCN9A INTS10 IFITM2 RPS4X TOMM5 LMNA C1orf122 HNRNPLL CEP57L1 CTSC GLRX GNB2 S100A4 PLAAT4 WDFY1 PMAIP1 RXFP1 ELOC PYCR2 TNFSF11 CYC1 TLN1 CYB5R1 TNFSF10 MGAT4A MEF2A RNF168 ACY3 BNIP3L QKI DSCC1 CCT4 MAML2 DDA1 EPCAM P2RY8 RALGPS2 IGFBP4 MBNL1 KPNA2 RPL23A CPQ MDFI SSNA1 PTK2 EIF2B2 MT-ND4 TAF10 YWHAZ LGALS1 ERLIN2 EIF3K CDK2AP2 DAZAP1 GIMAP4 EIF2S2 HLA-DQB1 IST1 EIF4EBP1 TARBP1 ZDHHC2 CALCRL COPS5 AGFG1 ARHGDIB GFOD1 USF2 RBM39 RAB5IF DUSP14 DIS3 H4C8 POLD4 UXT H3-3A MSL1 SLC25A3 ARPC3 RPS5 RAB7A SLC8A1 GIMAP1 MEAF6 AGO2
